Source: Rummagene, which extracts columns of genes from supplementary tables. Genes are given as human symbols even where the study used another organism, and not in the table's order.

Genes (2337): AAR2 AARD ABAT ABCC1 ABCC12 ABHD2 ABHD5 ABI2 ABL2 ABLIM1 ABO ABT1 ACACA ACAD8 ACOT11 ACOT13 ACOT7 ACP7 ACSF3 ACSL1 ACSL6 ACSS3 ACTB ACVR1B ADAM19 ADAM22 ADAM23 ADAMTS15 ADAMTS17 ADAMTS4 ADAR ADAT2 ADCY9 ADD3 ADGRF1 ADGRG1 ADGRG5 ADGRG6 ADORA1 ADRA1A ADRA2B AEN AFF2 AFF3 AFG2A AGAP1 AGBL3 AGER AGO1 AGO2 AGO3 AGPAT3 AGPAT4 AIFM2 AK2 AK4 AK9 AKAP5 AKT1 AKT3 ALDH1B1 ALDH8A1 ALG6 ALKBH3 ALOX15B ALOX5 ALS2CL AMACR AMER1 AMIGO1 ANAPC11 ANAPC15 ANGEL1 ANKIB1 ANKRD10 ANKRD28 ANKRD30B ANKRD33B ANKRD34C ANKRD39 ANKRD65 ANKS1A ANKS4B ANO6 ANO7 ANTXR1 ANXA11 ANXA6 AP1AR AP1M1 AP2A1 AP3B2 AP4S1 AP5S1 APCDD1 APOBEC3A APOLD1 APOO AQP4 AR ARB2A ARHGAP1 ARHGAP26 ARHGAP28 ARHGAP35 ARHGAP4 ARHGAP40 ARHGAP5 ARHGEF3 ARHGEF7 ARID1A ARID4A ARK2C ARL1 ARL10 ARL11 ARL14EP ARL4C ARL5A ARL6 ARL6IP6 ARMC3 ARMC8 ARMCX6 ARPC4-TTLL3 ARRDC2 ARSB ASB1 ASB11 ASB15 ASB6 ASIC1 ASIC2 ASTN2 ATAD2B ATCAY ATF2 ATF3 ATF6 ATF7 ATF7IP2 ATG10 ATG14 ATG4A ATOSA ATP11B ATP1A2 ATP1B2 ATP2A2 ATP5F1E ATP5MG ATP6V0E1 ATP6V1C1 ATP7A ATXN10 ATXN3 ATXN7L3 AURKA AZIN2 B3GALT5 B3GNT9 B4GALNT3 B4GALT7 BAALC BACH2 BAG1 BAG5 BAK1 BATF BBS12 BCAS3 BCAT1 BCDIN3D BCL11B BCL2L11 BCL2L14 BCL2L2 BDH2 BDNF BHLHA15 BIN1 BIN3 BKGD BLOC1S6 BLTP2 BLTP3A BMAL2 BMF BMP10 BMPR2 BNC1 BNC2 BNIP2 BNIP3L BOC BOLL BORCS8 BRAF BRCC3 BRD1 BRWD1 BSN BSPRY BTBD3 BTD BTF3L4 C10orf53 C16orf89 C17orf107 C19orf12 C1GALT1 C1QL4 C1QTNF7 C1orf115 C1orf87 C22orf39 C2CD2 C2CD4C C2orf68 C3orf22 C3orf62 C3orf70 C5AR1 C5orf52 C6 C6orf120 C9orf153 C9orf57 C9orf85 CA12 CAB39L CABP4 CABP7 CABYR CACHD1 CACNB4 CACNG2 CACNG3 CACYBP CALB2 CALCOCO1 CALD1 CALHM1 CALHM3 CALM1 CALM3 CALML4 CALU CAMKK1 CAMKK2 CAPN3 CAPN8 CARD14 CARD6 CASP8 CAST CATSPER2 CAVIN1 CBX2 CBX7 CCDC121 CCDC122 CCDC125 CCDC150 CCDC198 CCDC24 CCDC25 CCDC57 CCDC71 CCDC89 CCDC90B CCL14 CCL22 CCL3L3 CCNC CCNDBP1 CCNQ CCNY CCNYL1 CD1C CD247 CD274 CD300A CD300E CD300LG CD302 CD46 CD59 CD6 CD70 CD80 CD8B CD8B2 CD99L2 CDC14B CDC25A CDC42 CDC42SE2 CDC50B CDCA3 CDCP1 CDH11 CDH22 CDH6 CDH8 CDHR3 CDIN1 CDK15 CDK20 CDK2AP1 CDON CDPF1 CEBPZOS CEMIP CENPC CENPN CENPO CEP152 CEP250 CEP43 CEP44 CEP57L1 CEP63 CEP70 CEP85L CEP89 CEPT1 CERCAM CFAP44 CFAP68 CFAP92 CHAC1 CHAT CHD4 CHD8 CHIC1 CHML CHMP3 CHP1 CHRM5 CHRNA2 CHRNA6 CHST10 CHST11 CHST2 CHST6 CHST8 CIITA CIMIP6 CKAP2L CKS1B CLCF1 CLCN5 CLDN1 CLDN14 CLEC17A CLEC2D CLEC4D CLEC4E CLIC5 CLNK CLNS1A CLOCK CLSTN2 CMBL CMC2 CMPK1 CMSS1 CMTM5 CNBD2 CNIH3 CNIH4 CNNM2 CNOT2 CNR1 COCH COG6 COG8 COL23A1 COL26A1 COL4A6 COLGALT2 COLQ COMMD2 CORO1B CORO2B COX11 COX19 CPD CPLX4 CPNE8 CPSF2 CPTP CRACR2B CRADD CRCP CREB3L3 CREB5 CREBRF CREG1 CREG2 CRELD2 CRIM1 CRISP3 CRISPLD1 CRKL CRNKL1 CROT CRPPA CRTC1 CSF2RA CSNK1A1 CSNK1E CSNK1G1 CSNK1G3 CSNK2A1 CSRP3 CST3 CTF1 CTNNBIP1 CTPS2 CTSB CTXND2 CWC15 CXADR CXCL14 CXCR3 CXorf38 CYB561A3 CYB5A CYB5R3 CYCS CYLD CYP19A1 CYP4F8 CYP7A1 CYP7B1 CYREN CYSLTR2 DAAM2 DAG1 DAGLB DAOA DAPK1 DBF4B DBNL DCAF4 DCAF5 DCAF7 DCLK1 DCLK3 DCLRE1C DCN DCP2 DCTPP1 DCUN1D1 DCUN1D4 DCX DDA1 DDI2 DDX23 DDX3X DDX42 DDX51 DDX6 DDX60 DEFB134 DEGS2 DEK DENND11 DENND1A DENND5B DERL3 DESI2 DFFA DGKK DHDDS DHH DHRS2 DHX33 DHX35 DIAPH2 DIS3 DIS3L DISC1 DISP2 DKK2 DKK3 DLG1 DLG3 DLST DNAAF10 DNAAF9 DNAH14 DNAJA4 DNAJB1 DNAJB5 DNAJB7 DNAJC17 DNAJC18 DNAJC21 DNAJC27 DNAJC30 DNER DOCK10 DOK3 DPH3 DPP10 DPP8 DPYSL3 DPYSL5 DR1 DRAM1 DRC11 DRC4 DRC5 DRG1 DSC3 DTD1 DTNA DTWD1 DUOX2 DUOXA1 DUSP19 DUSP22 DUSP26 DYM DYNC1H1 DYNLL2 DYRK3 DZANK1 E2F2 E2F3 E2F7 E4F1 EAF1 ECM2 EDA2R EDC4 EDNRB EEF1A1 EEIG2 EFCAB6 EFNA5 EGFLAM EGFR EHF EHHADH EIF1 EIF4B EIF4E3 ELAVL1 ELFN2 ELK3 ELOVL6 ELP1 EMC4 EMC8 EMX1 ENG ENOX2 ENSA ENTPD6 EOLA1 EOLA2 EPB41 EPB41L4B EPGN EPHA10 EPHA5 EPHA7 EPM2A EPM2AIP1 EPN1 EPS15 ERAP2 ERBB2 ERBB3 ERBB4 ERC1 ERC2 ERCC4 ERCC8 ERG ERMAP ERMN ERV3-1-ZNF117 ERVFRD-1 ESCO1 ESPN ESPNL ESR1 ESR2 ESRP2 ESS2 ESYT2 ETFDH EXD2 EXOSC1 EXT1 EXT2 EXTL3 EYA3 EZH1 F2RL1 FAAH2 FAAP100 FAH FAM107B FAM120AOS FAM124A FAM13B FAM153A FAM161A FAM163A FAM204A FAM217B FAM219A FAM219B FAM227A FAN1 FANCF FAR2 FARP1 FASTKD2 FAXDC2 FBF1 FBLN5 FBXL20 FBXL3 FBXO21 FBXO27 FBXO28 FBXO32 FBXO34 FBXO36 FBXO40 FBXO48 FCGR2A FCGR2B FCGR3A FCMR FCN1 FECH FEM1A FERMT3 FFAR4 FGB FGF1 FGF14 FGF2 FGFR1 FGFR3 FHAD1 FHDC1 FHIT FHL2 FIBIN FIGN FIGNL2 FITM2 FKBP14 FKBP15 FKBP1A FKBP5 FKBP7 FKBP9 FKRP FKTN FLG2 FLRT3 FLVCR2 FMN1 FMNL3 FMOD FMR1 FNBP1L FNDC9 FNIP2 FOSL1 FOXA2 FOXK2 FOXL2 FOXN1 FOXP1 FOXP2 FRAT1 FRMD4B FRMD6 FRMPD4 FRRS1 FRRS1L FRY FSHB FUNDC2 FUT7 FUT9 FXN FXR1 FXYD6 FZD5 G2E3 GAB3 GABBR1 GABPB2 GABRG1 GABRP GABRR2 GABRR3 GAD2 GADL1 GAL3ST3 GALNT10 GALNT15 GALNT5 GALNT6 GALR1 GAP43 GAPVD1 GATA2 GATA4 GATC GBA1 GBGT1 GBP2 GCC2 GCKR GCM1 GCM2 GCNT1 GCSAM GDE1 GDF11 GDPD1 GEMIN8 GEN1 GFAP GFER GFI1 GFOD2 GFPT1 GFRA1 GGA2 GGCX GHSR GIPC3 GJB3 GK GLB1L GLIS3 GLP1R GLS2 GLUL GM2A GMEB1 GMPPA GNA11 GNA12 GNAQ GNAS GNE GNG2 GNG4 GOLGA1 GOLGA7B GOLT1B GPATCH11 GPATCH2L GPC6 GPLD1 GPR107 GPR119 GPR132 GPR155 GPR180 GPR37L1 GPR61 GPR68 GPRC5A GPRC5B GRAMD2B GREB1 GRIA4 GRID2 GRIK3 GRIN2B GRK3 GRK5 GRM4 GRPEL1 GRPEL2 GRSF1 GRWD1 GRXCR2 GSC2 GSDMD GSK3B GTF2A1 GTF2I GTF2IRD2 GTPBP2 GUCA1B GUCY1A1 GVQW3 GXYLT1 GYPE H1-0 H2BW2 H3-3B HACD2 HAPLN1 HAPSTR1 HAVCR2 HBS1L HCAR3 HDAC7 HDHD5 HDIP1 HECW2 HEG1 HEMK2 HEPACAM HERC4 HEYL HFE HIF1A HIF1AN HILPDA HIPK1 HIVEP3 HLA-DPB1 HMGA2 HMGCL HMHB1 HMOX1 HMSD HNF4G HNRNPA3 HNRNPD HOXA1 HOXA13 HOXC11 HOXC12 HPS1 HS3ST1 HSF2BP HSPB7 HSPD1 HTR1A HTR3A HYAL1 IBTK ICE2 ICOSLG IDE IFNAR1 IFNGR1 IFRD1 IFT56 IFT74 IGF1 IGF1R IGF2BP2 IGFBP5 IGFL3 IGFLR1 IGSF9B IKZF3 IKZF4 IL10RA IL10RB IL16 IL18R1 IL20 IL2RA IL31RA IL33R IL5RA IL6ST IL7R ILDR2 ILF3 ILRUN IMPACT INCENP ING5 INHBA INKA2 INO80D INPP4A INPP5K INS-IGF2 INSYN1 INTS6 INTU IPMK IPO5 IPPK IQCE IQCJ IQSEC1 IRAK3 IREB2 IRF4 IRGQ ISLR2 IST1 ITGA11 ITGAE ITGB1BP1 ITIH6 ITPR2 ITPRID1 ITPRIP ITSN1 IVD IYD JADE1 JAKMIP2 KAT2A KAT7 KAZN KBTBD12 KBTBD3 KCMF1 KCNB1 KCND2 KCNE3 KCNG4 KCNIP1 KCNIP4 KCNJ10 KCNJ13 KCNJ15 KCNJ2 KCNK10 KCNK16 KCNK2 KCNK3 KCNMA1 KCNQ2 KCNQ3 KCNS1 KCTD16 KCTD21 KDM1B KDM3B KDR KDSR KIAA0232 KIAA0319L KIAA0408 KIAA0513 KIAA0586 KIAA0930 KIAA1549L KIAA2013 KIDINS220 KIF12 KIF13A KIF13B KIF5C KIRREL1 KIT KLC1 KLF14 KLF7 KLHDC7A KLHL11 KLHL15 KLHL27 KLK10 KLK2 KLRC1 KLRC2 KLRF1 KMT2A KNDC1 KPNA1 KPNA5 KPNA6 KRABD2 KREMEN1 KRR1 KRT4 KRT80 KRTAP19-3 KRTAP4-4 KRTAP9-4 L2HGDH LAIR1 LANCL3 LARS2 LBP LCA5 LCA5L LCN10 LCOR LDAH LDHA LEF1 LENEP LEPR LEPROTL1 LGALS8 LGSN LHCGR LIF LILRB2 LIMD1 LIMD2 LIMS1 LIN54 LINS1 LIPA LIPG LIPT2 LITAF LIX1 LMCD1 LMO4 LNPEP LNPK LNX2 LOC102723971 LOC102723996 LONP2 LONRF2 LOXHD1 LOXL2 LOXL3 LPGAT1 LPP LRAT LRCH1 LRCH2 LRFN3 LRP10 LRP4 LRP6 LRP8 LRPPRC LRRC19 LRRC27 LRRC3 LRRC3B LRRC49 LRRC63 LRRC7 LRRC8C LRRC8D LRRIQ3 LRRN4CL LSM8 LSS LTAP1 LYPD1 LYPLA1 LYPLA2 LYPLAL1 LYRM7 LZTS1 M6PR MAB21L3 MACROD2 MAFB MAFF MAGEB4 MAGI2 MAGI3 MAGIX MAK16 MALT1 MAMLD1 MANEAL MAP10 MAP1LC3A MAP2 MAP3K19 MAP3K2 MAP3K20 MAP4 MAP6 MAP7D3 MAPK1 MAPK10 MAPK14 MAPK7 MAPK8 MAPK9 MAPT MARCHF7 MARCHF8 MARK4 MASP1 MAST3 MAT1A MATN1 MATR3 MAVS MAZ MBD1 MBL2 MBOAT7 MBP MBTPS2 MCAT MCIDAS MCL1 MCM8 MCMBP MCTP1 MECP2 MECR MED20 MED22 MEGF6 MEN1 MEST METAP1 METTL13 METTL14 METTL15 METTL21A METTL2B METTL6 MFAP3L MFAP4 MFGE8 MFSD12 MFSD6 MGARP MGAT1 MGAT2 MGAT4C MICAL3 MID2 MIDN MIEF1 MIEN1 MIER3 MIS18BP1 MKS1 MLC1 MLH3 MLST8 MLX MLXIP MMP14 MMP24 MOB3C MOBP MOGAT3 MORN3 MOV10 MOXD1 MPC2 MPP2 MPV17L MPZL1 MRAP2 MRO MRPL14 MRPL42 MRPL43 MRPL49 MRPS17 MRPS21 MRPS25 MRTO4 MS4A1 MS4A14 MS4A15 MSH3 MSL3 MSR1 MTARC1 MTCH1 MTCL3 MTERF1 MTERF4 MTIF2 MTMR1 MTMR10 MTMR9 MTNAP1 MTO1 MTRF1L MTUS1 MUC15 MXI1 MXRA7 MYADM MYADML2 MYEF2 MYH11 MYLK3 MYO1H MYO5A MZT1 NAA15 NAA50 NAA60 NAALADL2 NAIP NANP NAPEPLD NAT9 NAV3 NBEAL1 NBPF20 NCALD NCAM1 NCAPD2 NCAPG2 NCOA1 NCOA3 NCOA7 NCOR1 NDFIP1 NDRG4 NDST3 NDUFA11 NDUFA2 NDUFAF5 NDUFB8 NDUFC2 NDUFS1 NDUFV3 NECTIN1 NECTIN3 NEGR1 NEIL2 NEK11 NEK9 NEO1 NEU3 NF1 NF2 NFAT5 NFATC2IP NFATC3 NFATC4 NFIA NHEJ1 NHERF4 NIBAN3 NICN1 NIPA1 NIPAL2 NIPAL3 NIPAL4 NIPSNAP3B NIT2 NKAIN3 NKD1 NKIRAS1 NLGN1 NLK NLN NLRP10 NLRP14 NMD3 NME6 NOL6 NOL9 NOP9 NOPCHAP1 NOX4 NPHP4 NPR1 NPRL2 NPY4R2 NR1I3 NR2C2 NR2E3 NR2F6 NRG1 NRG4 NSD2 NSL1 NSMCE3 NSUN3 NSUN4 NT5C1B-RDH14 NT5C3A NT5E NTAQ1 NTNG1 NTNG2 NTRK3 NUDCD3 NUDT16L1 NUGGC NUMA1 NUPR1 NUTF2 NXPH1 NYAP1 OARD1 OAS2 OAS3 OCIAD1 OGDH OGFOD3 OGFRL1 OLA1 OLIG2 OPA1 OPALIN OPN3 OPRD1 OR10A6 OR10K2 OR13A1 OR14J1 OR1A1 OR2C3 OR2F1 OR2G6 OR2M3 OR2T10 OR2T29 OR2T5 OR4E1 OR4E2 OR51G2 OR52A1 OR56A1 OR5H1 OR6A2 OR8D4 ORAI2 ORC4 ORMDL1 OS9 OSBPL5 OSBPL9 OSER1 OSGEP OTUD6B OTUD7B OVOL1 OXA1L OXNAD1 OXSR1 P2RX1 P2RX7 P2RY13 P2RY2 P2RY8 PABPC1L2A PACRGL PADI2 PAG1 PALM PALM2AKAP2 PALS2 PANK2 PANK3 PAPOLG PAQR3 PARD6G PARP11 PARP14 PARPBP PASD1 PATE2 PATE3 PAWR PAX1 PAX4 PCBD2 PCDH10 PCDH11Y PCDH9 PCDHA3 PCDHAC1 PCLAF PCMTD1 PCNX4 PCSK6 PCYT1A PCYT2 PDCD2 PDCD4 PDE1A PDE1C PDE3A PDE7B PDF PDGFD PDIA3 PDP2 PDRG1 PDS5A PDXDC1 PDXK PEAK1 PEBP4 PEG10 PER2 PERP PES1 PEX11A PEX5L PFN2 PGAP2 PGCKA1 PGF PGK1 PGM3 PGR PHAX PHC3 PHF21A PHKA2 PHKG1 PHYHIPL PIBF1 PID1 PIF1 PIGG PIGV PIK3C3 PIK3CA PIK3CG PIK3R3 PINX1 PIP4K2B PIRT PKD2 PKIA PKP1 PLA2G2D PLAC9 PLCE1 PLEKHA5 PLEKHA8 PLEKHB2 PLEKHD1 PLEKHH1 PLPPR1 PLS3 PLSCR4 PLXNA1 PLXNB2 PML PNMA3 PNMA6E PNPLA1 PNPT1 POC1A PODNL1 POGZ POLA2 POLDIP3 POLH POLR1B POLR3H POMT2 PON2 POP1 POTEA POTEC POTEI POTEM POU3F4 PPARA PPBP PPHLN1 PPIG PPIL2 PPIP5K2 PPM1A PPM1B PPM1L PPME1 PPP1R12A PPP1R12B PPP1R3A PPP2R2B PPP2R5A PPP2R5E PPP4R3B PPP6C PRAMEF19 PRDM10 PRDM11 PRDM15 PRDM16 PRDX6 PRKACB PRKAR1B PRKCA PRKCB PRKCQ PRKRA PRLR PRNP PROB1 PROK1 PROKR2 PRPF38A PRPF38B PRPS1 PRR13 PRRC1 PRSS23 PRUNE1 PRUNE2 PRXL2A PRXL2C PSD3 PSG1 PSG4 PSG5 PSG7 PSG8 PSMA4 PSMB5 PSMB7 PSMD11 PSME1 PSMG4 PTAFR PTCD1 PTCHD1 PTCHD4 PTDSS1 PTGR3 PTPN2 PTPN3 PTPRF PTPRJ PTPRO PXMP4 PYGO1 QKI QNG1 QRSL1 QSOX1 QTMAN RAB11A RAB11FIP3 RAB11FIP4 RAB30 RAB36 RAB39B RAB3IP RAB6B RAB8B RABEP1 RABL2A RAC1 RAD51B RAD51D RAD9B RAG1 RALGAPA1 RANBP10 RANBP17 RANBP6 RAP1A RAP1B RAP1GAP RASA4 RASAL1 RASGRF2 RASGRP3 RASL12 RASSF2 RASSF5 RAVER2 RBFOX1 RBFOX2 RBM12B RBM15B RBM17 RBM23 RBM33 RBM43 RBM8A RBMX RBP2 RBSN RC3H1 RCAN2 RCC1L RDH12 RDH13 REEP1 REEP3 REG4 RELT REPS2 REST RETREG3 REXO4 RFC2 RFFL RGPD1 RGPD2 RGS16 RGS3 RGS6 RHCG RHEBL1 RHOA RHOG RIBC1 RIC3 RIC8B RIMKLA RIMS2 RIMS4 RIN2 RIOK3 RIT1 RITA1 RMND5A RNASE10 RNASE8 RNASEH2C RNASET2 RNF103-CHMP3 RNF113A RNF130 RNF139 RNF157 RNF168 RNF170 RNF185 RNF19B RNF212 RNF41 RNMT ROBO2 RORB RPA1 RPA2 RPAP3 RPF2 RPH3A RPL32 RPP14 RPRD1B RPRD2 RPRM RPS15A RPS6KA2 RPS6KA5 RPS6KL1 RPUSD4 RSBN1 RSPO1 RSPO2 RSPO3 RTF1 RTF2 RTKN2 RTL10 RTL4 RTL5 RTL8A RTRAF RTTN RUBCN RUNDC3A RXFP1 RXYLT1 S100A3 S100A7A SAA2 SACK1F SAMD10 SAMD14 SAMD4A SAMD8 SASH1 SAXO6 SBNO1 SC5D SCAMP4 SCAMP5 SCD SCIN SCMH1 SCN1A SCN2A SCN3B SCOC SCUBE2 SDC1 SDC3 SDE2 SDHA SDHC SDK2 SDR42E1 SEC14L2 SEC14L4 SEC14L5 SECISBP2 SELE SELENOF SEMA3D SEMA3E SEMA4B SEMA5A SEMA6D SEMA7A SENP2 SENP8 SEPTIN5 SEPTIN6 SEPTIN8 SERF2 SERINC1 SERINC4 SERPINB12 SERPINB5 SERPINB8 SERPINF2 SERTAD2 SERTM1 SERTM2 SETD5 SETD6 SETDB2 SEZ6L SF3A3 SFRP1 SFTPB SFXN2 SFXN5 SGCD SGIP1 SGK3 SGPL1 SH3BGRL2 SH3BP2 SH3GLB1 SH3RF2 SH3RF3 SH3TC2 SHLD2 SHMT2 SHPRH SHROOM4 SHTN1 SIDT1 SIK2 SIN3B SIRAL2 SIRPA SIRPG SIRT1 SIRT5 SIRT7 SKA3 SKP2 SLC10A6 SLC10A7 SLC13A1 SLC15A2 SLC16A3 SLC16A7 SLC17A9 SLC19A3 SLC22A12 SLC25A3 SLC25A37 SLC25A46 SLC26A2 SLC26A8 SLC27A5 SLC28A1 SLC2A14 SLC30A4 SLC30A7 SLC31A1 SLC35A2 SLC35A4 SLC35B4 SLC35C1 SLC35D1 SLC35E1 SLC35E2B SLC35F1 SLC35H1 SLC36A1 SLC38A1 SLC39A13 SLC39A14 SLC39A3 SLC43A2 SLC44A1 SLC46A1 SLC48A1 SLC4A1 SLC4A4 SLC4A5 SLC5A3 SLC5A7 SLC66A1 SLC67A2 SLC6A6 SLC7A11 SLC7A5 SLC7A6 SLC9A2 SLC9A8 SLCO1A2 SLCO3A1 SLCO5A1 SLFN12L SLFN14 SLIT1 SLIT3 SLITRK6 SLX4 SMAD2 SMAD3 SMAD5 SMAGP SMARCE1 SMC4 SMCO2 SMIM12 SMIM38 SMNDC1 SMPX SMURF1 SNORC SNTB2 SNX1 SNX10 SNX11 SNX19 SNX21 SNX22 SNX27 SNX29 SNX30 SNX33 SOBP SORBS1 SORBS3 SORT1 SP1 SP3 SP5 SP6 SPA17 SPACA3 SPACA9 SPATA13 SPATA6 SPCS3 SPDYE11 SPDYE13 SPDYE14 SPDYE15 SPDYE17 SPDYE2 SPDYE2B SPDYE3 SPDYE6 SPDYE8 SPDYE9 SPG7 SPMIP3 SPOUT1 SPPL2B SPPL3 SPRY1 SPRY3 SPRY4 SPRYD3 SPTBN4 SPTLC2 SPTSSA SQSTM1 SRC SRGAP2C SRPRA SRPRB SRRM3 SRRM4 SRSF10 SRSF3 SRSF6 SRXN1 SS18 SS18L2 SSBP3 SSH1 SSR3 SSTR3 SSX2IP ST3GAL6 ST6GAL1 ST6GAL2 ST6GALNAC6 ST7L ST8SIA3 STAC STAMBP STARD3NL STARD5 STC1 STEAP2 STEAP3 STEAP4 STK17B STK24 STK25 STK26 STK32A STK32B STK35 STMN1 STMN4 STPG1 STRBP STUM STX3 SUB1 SUGCT SULF2 SUPT6H SUSD3 SUSD6 SV2C SVOP SWT1 SYAP1 SYN3 SYNDIG1L SYNE3 SYNJ2BP SYNPO2 SYPL1 SYT10 SYT14 SYT2 SZRD1 TACR1 TAF7L TAFA4 TAGLN TARS1 TARS2 TBC1D14 TBC1D16 TBC1D5 TBCE TBCEL TBCK TBPL1 TBX1 TCAF2 TCAIM TCEAL1 TCF12 TCF7 TCL1A TCP11 TCTA TCTN2 TDRP TECTB TEKT1 TENM3 TENT5B TENT5D TESMIN TET3 TEX261 TFDP2 TFG TFR2 TGFA TGFBR1 TGFBR2 THAP6 THNSL2 THOP1 THSD4 THUMPD1 THY1 TIAM1 TICAM2 TIGIT TIMM17B TLCD3A TLCD5 TLR6 TM2D2 TM2D3 TM4SF18 TM9SF2 TM9SF3 TMC2 TMC7 TMED3 TMED5 TMED7-TICAM2 TMED9 TMEM101 TMEM106C TMEM107 TMEM130 TMEM144 TMEM154 TMEM164 TMEM167A TMEM167B TMEM168 TMEM169 TMEM17 TMEM174 TMEM179 TMEM182 TMEM183A TMEM185B TMEM192 TMEM209 TMEM214 TMEM218 TMEM222 TMEM235 TMEM237 TMEM248 TMEM25 TMEM255A TMEM255B TMEM263 TMEM268 TMEM272 TMEM43 TMEM50B TMEM53 TMEM74B TMEM87A TMEM8B TMEM9B TMIE TMPO TMPRSS13 TMTC2 TNFRSF1B TNFRSF8 TNFSF10 TNFSF15 TNIP3 TNKS2 TNRC18 TNRC6B TNRC6C TOM1L2 TOMM34 TOMM40L TOMM6 TOR1AIP2 TP53BP1 TPM3 TPM4 TPRA1 TPST2 TRABD TRAF1 TRAK1 TRAPPC10 TRAPPC4 TRAPPC6B TRDN TRIM25 TRIM3 TRIM35 TRIM4 TRIM63 TRIM68 TRIM71 TRIP12 TRIQK TRPC1 TRPC4 TRPC5 TRPC6 TRPS1 TRUB2 TSEN15 TSHZ2 TSNARE1 TSPAN14 TSPAN17 TTBK1 TTC14 TTC21B TTC24 TTC34 TTC9 TTF1 TTLL12 TTLL3 TTLL4 TUBA4B TUBGCP4 TUBGCP5 TULP3 TULP4 TUT1 TUT7 TVP23C-CDRT4 TWIST2 TWNK TXNDC12 TXNRD2 TYW3 UBE2D3 UBE2E3 UBE2F UBE2H UBE2Q2 UBE2QL1 UBE2V2 UBE3B UBIAD1 UBN2 UBXN10 UBXN2A UCK1 UCK2 UFM1 UGGT1 UGT3A1 UHMK1 ULBP1 ULBP3 ULK2 UMPS UNC5B UNC5C UPF2 UPP2 UPRT UQCRB URGCP URGCP-MRPS24 UROS USB1 USP20 USP3 USP37 USP45 USP47 USP7 VAMP1 VAMP7 VAMP8 VANGL1 VAV3 VDAC3 VEPH1 VIPAS39 VIT VLDLR VPS53 VRTN VSIG8 VSTM2A VSTM4 VTA1 VTI1A VTI1B WASF2 WASHC1 WDFY2 WDPCP WDR12 WDR13 WDR31 WDR36 WDR41 WDR44 WDR48 WDR7 WDR72 WDR76 WDR89 WFDC13 WNK4 WNT5A WT1 WWTR1 XIAP XKR4 XKRX XPNPEP3 XPO7 XRCC4 YOD1 YWHAZ YY1 ZBED11 ZBED2 ZBTB18 ZBTB20 ZBTB24 ZBTB25 ZBTB34 ZBTB35 ZBTB37 ZBTB42 ZBTB44 ZBTB7A ZBTB7B ZC3H14 ZC3H4 ZC3H8 ZCCHC4 ZDHHC24 ZDHHC3 ZFP14 ZFP2 ZFP82 ZFP90 ZFP92 ZFR2 ZFX ZFY ZFYVE27 ZFYVE9 ZG16 ZHX1 ZKSCAN1 ZMAT3 ZMPSTE24 ZMYND11 ZNF106 ZNF107 ZNF141 ZNF146 ZNF154 ZNF155 ZNF160 ZNF189 ZNF207 ZNF208 ZNF233 ZNF236 ZNF24 ZNF250 ZNF260 ZNF275 ZNF28 ZNF283 ZNF284 ZNF292 ZNF302 ZNF322 ZNF324B ZNF326 ZNF33A ZNF33B ZNF346 ZNF354C ZNF362 ZNF383 ZNF395 ZNF416 ZNF425 ZNF432 ZNF436 ZNF460 ZNF479 ZNF484 ZNF490 ZNF514 ZNF518A ZNF521 ZNF546 ZNF548 ZNF551 ZNF555 ZNF557 ZNF562 ZNF570 ZNF577 ZNF579 ZNF583 ZNF585B ZNF592 ZNF593 ZNF597 ZNF605 ZNF618 ZNF641 ZNF652 ZNF667 ZNF677 ZNF704 ZNF705G ZNF706 ZNF709 ZNF714 ZNF726 ZNF730 ZNF738 ZNF772 ZNF773 ZNF775 ZNF777 ZNF778 ZNF780B ZNF782 ZNF787 ZNF790 ZNF793 ZNF81 ZNF827 ZNF831 ZNF85 ZNF875 ZNF879 ZNF91 ZNG1A ZNG1E ZNHIT3 ZNRF3 ZSCAN12 ZSWIM4 ZSWIM7 ZWILCH ZZEF1
Column: aging-16-205370-s002.xlsx-Supplement_Table_1-Unnamed_2

Genes (1009): ABCB1 ABCC3 ABCG2 ACKR4 ACTA2 ACTG2 ACTL6A ACTN4 ACVR1 ADAM10 ADAM12 ADAM17 ADIPOQ ADM AFAP1L2 AGER AGO2 AGR2 AGTR1 AHR AJAP1 AJUBA AKT1 AKT2 AKTIP ALAD ALDH1A1 ALDOB ALK ALX4 AMHR2 ANG ANGPTL4 ANPEP ANXA1 ANXA2 ANXA5 APBB1 AQP3 AQP5 AQP9 AR ARHGEF12 ARHGEF2 ARMC8 ARRB1 ART1 ASCL1 ASCL2 ATM ATP5MK ATXN1 AURKA AXIN1 AXIN2 AXL BAG3 BATF2 BBC3 BCL2 BCL2L1 BCL6 BDNF BHLHE40 BIRC2 BIRC5 BMI1 BMP2 BMP4 BMP6 BMP7 BOP1 BRAF BRCA1 BRD4 BRD7 BRF2 BRMS1 BSG BTBD7 BTRC C5AR1 CA9 CAMK1D CAPNS1 CAPZA1 CARD10 CAV1 CAVIN1 CBLB CBR1 CBY1 CCL18 CCL19 CCL2 CCL20 CCL21 CCL22 CCL25 CCL3 CCL5 CCN1 CCN2 CCN5 CCN6 CCNA2 CCND1 CCND2 CCNDBP1 CCNG2 CCR2 CCR5 CCR6 CCR7 CCR9 CD14 CD151 CD24 CD274 CD36 CD44 CD63 CD82 CDC42 CDH1 CDH11 CDH13 CDH2 CDH5 CDK14 CDK3 CDK5 CDKL2 CDKN1A CDKN1B CDKN2A CDX2 CEACAM1 CEACAM5 CEACAM6 CEBPA CEBPB CEMIP CEP164 CERS6 CFTR CIP2A CIRBP CKS2 CLDN1 CLDN4 CLDN7 CLK2 CLU CMTM8 CNTN1 COL8A1 COL8A2 CPEB1 CREB1 CREBBP CRIM1 CRIPTO CRK CRKL CRMP1 CRP CRYAB CSF2 CSK CSNK2B CSPG4 CTBP1 CTHRC1 CTNNB1 CTNNBIP1 CTNND1 CTSL CTSZ CUL3 CUL4A CUX1 CX3CL1 CXCL12 CXCL13 CXCL14 CXCL16 CXCL5 CXCL8 CXCL9 CXCR2 CXCR4 CYB5R1 CYP1B1 CYP3A5 CYP4Z1 CYP7B1 DAB2 DAB2IP DAPK1 DCLK1 DDR1 DDR2 DDX5 DICER1 DKK1 DKK3 DLX2 DLX4 DNAJB6 DNMT1 DNMT3B DVL2 DYRK2 E2F1 ECT2 EDN1 EDNRA EED EEF1D EFEMP1 EFNB2 EGF EGFL7 EGFR EGLN3 EGR1 EHD1 EHD2 EHMT2 EIF2AK3 EIF2S1 EIF3I EIF4E EIF4G1 EIF5A EIF5A2 ELAVL1 ELF5 ELK1 ELK3 ELL3 ELSPBP1 EML4 EMP3 ENG ENO1 EP300 EPAS1 EPB41L3 EPB41L5 EPCAM EPHA2 EPHA4 EPHA8 EPHB2 EPHB3 EPO EPS8 ERBB2 ERBIN ERF ERG ERN1 ERRFI1 ESR1 ESR2 ESRP1 ESRP2 ESRRA ESRRB ETS1 ETS2 ETV1 ETV4 EXOC4 EXOC7 EZH2 EZR F11R F2 F2R F2RL2 F3 FAM3C FAS FASN FBLN1 FBLN5 FBP1 FBXO11 FBXO45 FBXW7 FCN2 FERMT1 FERMT2 FGF1 FGF19 FGF2 FGF9 FGFR1 FGFR2 FHL1 FHL2 FHOD1 FKBP5 FLNA FLOT2 FLT1 FMR1 FN1 FOSL1 FOXA1 FOXA2 FOXC1 FOXC2 FOXJ2 FOXK2 FOXM1 FOXN1 FOXN3 FOXO1 FOXO3 FOXO4 FOXP2 FOXQ1 FOXR2 FRAT1 FSCN1 FSCN2 FSHR FST FSTL1 FURIN FUT4 FZD2 FZD7 G3BP1 GAB2 GAPDH GATA1 GATA3 GATA6 GDF15 GEMIN2 GH1 GIPC2 GJB1 GJB2 GKN2 GLI1 GLI2 GLIPR2 GLO1 GLRX GLS GLS2 GMNN GNA13 GOLGA2 GOLM1 GOLPH3 GPC3 GPI GPR32 GREM1 GRHL2 GRIN1 GRN GSK3A GSK3B GSN H2AX H2AZ1 HAND1 HAS2 HAVCR2 HBEGF HDAC1 HDAC2 HDAC3 HDAC4 HDAC5 HDAC6 HDAC8 HDAC9 HDGF HES1 HGF HIC1 HIF1A HINT2 HIP1 HIPK2 HK2 HMGA2 HMGB1 HMGB3 HMOX1 HNF4A HNRNPAB HOOK1 HOXA10 HOXA13 HOXA9 HOXB13 HOXB7 HOXB9 HOXD9 HPGD HPSE HRAS HRG HS3ST3B1 HS6ST2 HSF1 HSP90AA1 HSPA4 HSPA5 HSPB1 HSPB2 HTN1 ID1 ID2 IDH1 IDH2 IFT88 IGF1 IGF1R IGFBP3 IGFBP7 IGSF8 IKBKG IL11 IL17A IL17RD IL18 IL1B IL22 IL23A IL27 IL4 IL6 IL6R ILK IMP3 ING4 INPP4B IRF6 IRF8 IRGM IRS1 IRS2 ISG15 ITCH ITGA2 ITGA3 ITGA5 ITGA6 ITGB1 ITGB3 ITGB4 ITGB6 JAG1 JAG2 JAK2 JAK3 JARID2 JUN JUNB KAT2B KAT8 KCNH1 KCNN4 KDM1A KDM3A KDM4B KDM5A KDM5B KDM6A KDM6B KDR KHDRBS1 KIF5B KIT KL KLF17 KLF4 KLF5 KLF6 KLF8 KLK6 KMT5A KRAS KRT17 KRT18 KRT19 KRT7 KRT8 L1CAM LAMA1 LAMA5 LAMC2 LASP1 LATS1 LCN2 LEF1 LEFTY1 LEP LETMD1 LGALS1 LGALS3 LGALS9 LGR4 LGR5 LHX2 LIF LIMA1 LIMS1 LIN28A LMNA LMNB1 LOX LOXL2 LOXL3 LRG1 LRIG1 LRP6 LRRFIP1 LTBP1 LYN LYPD3 MACC1 MAD2L2 MAGEC2 MAGED1 MAP2K1 MAP3K3 MAP3K4 MAP3K7 MAP4K4 MAPK1 MAPK14 MAPK3 MAPK7 MAPK8 MARVELD1 MARVELD3 MBD3 MCAM MCL1 MCRIP1 MDK MDM2 MDM4 MED28 MEF2D MET MGAT3 MGLL MICA MICAL2 MICALL2 MITF MLLT3 MMD MMP1 MMP11 MMP13 MMP14 MMP19 MMP2 MMP3 MMP7 MMP8 MMP9 MRC2 MRTFA MRTFB MSI2 MSLN MSN MST1R MSX2 MTA1 MTA3 MTDH MTHFD2 MTOR MTUS1 MUC1 MUC16 MUC2 MUC4 MYB MYBL2 MYC MYCN MYD88 MYL2 MZF1 NAMPT NANOG NANOGP8 NANOS3 NCOA3 NCSTN NDRG1 NDRG2 NEDD4L NES NEUROG3 NF1 NFIC NFIL3 NFKB1 NFKBIA NHERF1 NKX3-2 NKX6-1 NLRP3 NME1 NMI NODAL NOG NOTCH1 NOTCH2 NOTCH3 NOTCH4 NOX1 NPPA NR1H3 NR1I2 NR2C2 NR2F2 NR4A1 NR5A2 NREP NRP1 NRP2 NTN1 NTN4 NTRK2 NTRK3 NUAK1 NUBPL NUCB2 NUCLEOLIN NUMB OCLN OLA1 ONECUT2 OPRM1 OSM OVOL2 P2RY2 PADI4 PAG1 PAK1 PAK4 PAK5 PAQR3 PARD3 PARD6A PARP1 PAWR PAX2 PBX3 PBXIP1 PCBP1 PCDH9 PCGF2 PCMT1 PCSK1 PDCD1 PDCD4 PDCD6IP PDE4A PDGFB PDGFD PDGFRB PDPN PEAK1 PEBP1 PEBP4 PEG10 PFN2 PGF PGRMC1 PHLDA1 PHLDA2 PIK3CA PIK3R1 PIK3R3 PIM2 PIN1 PITPNM1 PITPNM3 PKD1 PKP3 PLA2G4A PLAC8 PLAGL2 PLAUR PLS3 PLXND1 POGLUT1 POMC POPDC1 POSTN POU5F1 PPARG PPARGC1A PPM1D PPP1R8 PRDX1 PRKAA1 PRKAA2 PRKCA PRKCE PRKCI PRKCQ PRMT1 PROKR1 PROM1 PROP1 PROX1 PRRX1 PRRX2 PRSS8 PRUNE1 PSME3 PSTPIP1 PTEN PTGS2 PTHLH PTK2 PTN PTP4A2 PTP4A3 PTPA PTPN11 PTPN14 PTPN6 PTPRZ1 PTX3 QKI RAB22A RAB43 RAC1 RACK1 RAF1 RASA1 RASAL2 RASSF1 RB1 RBFOX3 RBM8A RBP2 RDX RELA REPIN1 RGCC RGS3 RHOA RHOB RHOC RHOG RNF111 RNF8 RNH1 ROCK1 ROCK2 ROR1 ROR2 RORC ROS1 RPL22L1 RPS6KB1 RUNX1 RUNX2 RUNX3 S100A2 S100A4 S100A6 S100A8 S100A9 S100P SALL1 SALL4 SATB1 SATB2 SCEL SCIN SCRIB SCUBE2 SCUBE3 SDC1 SDC2 SEMA3E SEMA4A SEMA4C SEMA7A SENP1 SENP2 SERPINB4 SERPINE1 SERPINF1 SERPINI1 SETD7 SETDB1 SFRP2 SFTPC SHC1 SHH SIAH1 SIAH2 SIM2 SIN3A SIRT1 SIRT3 SIX1 SKI SKIL SKP1 SKP2 SLC2A1 SLC30A7 SLC39A6 SLIT3 SMAD2 SMAD3 SMAD4 SMAD7 SMAD9 SMC1A SMC3 SMURF2 SNAI1 SNAI2 SNW1 SOCS3 SOD2 SON SOX17 SOX2 SOX3 SOX4 SOX5 SOX9 SP1 SPARC SPDEF SPHK1 SPOCK1 SPOP SPP1 SPRR2A SPRY1 SPRY2 SPZ1 SQSTM1 SRC SREBF1 SRF SRI ST14 ST6GAL1 ST8SIA1 STAT1 STAT3 STAT5A STAT5B STC2 STIM1 STIM2 STK11 STK26 STK33 SUFU SUZ12 TAB1 TACC3 TBK1 TBL1XR1 TBX2 TBX20 TBX3 TBXT TCF21 TCF3 TCF4 TCF7 TEAD1 TEAD2 TERT TET1 TET3 TFCP2 TFDP3 TGFA TGFB1 TGFB1I1 TGFB2 TGFB3 TGFBR1 TGFBR2 TGFBR3 TGM2 THBD TIAM1 TIMELESS TIMP1 TIMP2 TIMP3 TJP1 TLE1 TLE4 TLN1 TLR4 TM4SF5 TMPRSS4 TNC TNF TNFSF10 TNFSF11 TNFSF12 TNFSF15 TNS1 TNXB TP53 TP53BP1 TP53BP2 TP53INP1 TP63 TP73 TPBG TRAP1 TRIM11 TRIM16 TRIM28 TRIM33 TRIM37 TRIM62 TRPC5 TRPM8 TRPS1 TSC1 TSC2 TUFM TUFT1 TUG1 TWIST1 TWIST2 TXN TXN2 TXNIP TYMS TYRO3 UBE3C UBR5 UCHL3 UCP2 UHRF1 UHRF2 UIMC1 USP22 USP9X VANGL1 VASH2 VCAN VCP VDR VEGFA VGLL4 VHL VIM VSIG4 VSNL1 VTN VWCE WASF3 WNT1 WNT11 WNT3A WNT5A WNT5B WNT6 WT1 WWOX WWTR1 XBP1 XRN2 YAP1 YBX1 YPEL3 YWHAG YWHAZ YY1 ZBTB33 ZEB1 ZEB2 ZFP36 ZFYVE9 ZMYND8 ZNF143 ZNF217 ZNF746 ZYX
Column: aging-16-205370-s003.xlsx-Supplement_Table_2-Supplementary_Table_2_EMT-related_genes_obtained_from_the_dbEMT_2_0_database_n_1184

Paper: PMC10817385 (part 1 of 2)
